Gene lists read by software from the paper's tables and supplementary files (Rummagene). Names were converted to human gene symbols, whatever the organism studied; row order is not kept.

Genes (110): A2M, ABI3BP, ACAN, ADAMDEC1, ADAMTSL1, ADAMTSL4, ADAMTSL5, AGRN, AGT, AMBP, ANGPTL2, ANXA1, ASPN, BGN, C1QA, C1QB, C1QC, CD109, COL14A1, COL19A1, COL1A1, COL1A2, COL21A1, COL23A1, COL28A1, COL2A1, COL3A1, COL4A1, COL4A2, COL4A6, COL5A1, COL5A2, COL5A3, COL6A1, COL6A2, COL6A3, COL6A5, COL7A1, CSPG4, CTSG, CXCL12, CXCL13, DCN, DPT, EDIL3, EGFL7, EMILIN3, FBN1, FBN2, FBN3, HAPLN1, HMCN2, HRG, HSPG2, INHBE, ITIH1, ITIH5, KERA, KNG1, LAMA2, LAMA3, LAMA4, LAMA5, LAMB1, LAMB2, LAMB3, LAMC1, LAMC2, LOX, LOXL3, LPA, LUM, MATN2, MFAP4, MFAP5, MGP, MMP23B, MMRN1, MMRN2, MUC5AC, MUC5B, NID1, NID2, NPNT, OGN, PAPLN, POSTN, PRELP, S100A4, SBSPON, SEMA3B, SERPINA1, SERPINA3, SERPIND1, SERPINE2, SERPING1, SFRP2, SLPI, SPON1, SRPX, TIMP3, TINAG, TINAGL1, TNFSF13, TNXB, VCAN, VTN, VWA1, VWF, WNT2B
Column: 41416_2025_2964_MOESM3_ESM.xlsx-E_DEP_list-Normal_enriched_DEP_110; 41416_2025_2964_MOESM3_ESM.xlsx-F_Origins_of_DEP-Nomral_Enriched_DEP

Genes (28): ADAM10, ANXA6, ANXA7, COL12A1, CSTB, FBLN1, FN1, HTRA3, IGFBP7, LGALS1, LMAN1, LOXL2, LTBP1, LTBP2, MMP14, MXRA5, PLOD1, PLOD2, PLXNB2, S100A11, S100A8, S100A9, SERPINH1, SPON2, THBS2, TIMP1, TNC, WNT5A
Column: 41416_2025_2964_MOESM3_ESM.xlsx-E_DEP_list-Tumor_enriched_DEP_28; 41416_2025_2964_MOESM3_ESM.xlsx-F_Origins_of_DEP-Tumor_Enriched_DEP

Paper: PMC12041468
